Gene lists read by software from the paper's tables and supplementary files (Rummagene). Names were converted to human gene symbols, whatever the organism studied; row order is not kept.

Genes (6): HSPA1B ERBB3 FOS HSPA1A NR4A1 HSPA6
Column: 12916_2024_3434_MOESM11_ESM.pdf-0-AP2K6

Paper: PMC11163819
